Paper: PMC10848378 (part 1 of 4)
Source: Rummagene, which extracts columns of genes from supplementary tables. Genes are given as human symbols even where the study used another organism, and not in the table's order.

Column: 13287_2024_3639_MOESM1_ESM.xlsx-All-Osteo-EVs_data-T_Gene_name
Genes (936): A2M, AARS1, ABCA10, ABI3BP, ACAN, ACLY, ACOT7, ACP2, ACTC1, ACTG1, ACTN1, ACTN4, ACTR1A, ACTR2, ACTR3, ADAM10, ADAM15, ADAMTS1, ADAMTS12, ADAMTS7, ADAMTSL1, ADD1, ADGRL2, ADGRV1, ADH1B, ADH5, AEBP1, AGRN, AHCY, AHNAK, AK1, AKAP12, ALCAM, ALDOA, ALDOC, ALPL, AMPD2, ANGPT1, ANGPTL2, ANGPTL4, ANKFY1, ANPEP, ANTXR1, ANXA1, ANXA11, ANXA2, ANXA4, ANXA5, ANXA6, AP1B1, AP1G1, AP1M1, AP1S1, AP2A1, AP2A2, AP2B1, AP2M1, APEH, APEX1, APLP1, APMAP, APOB, APOD, APOE, APOM, APP, APPL1, APPL2, ARCN1, ARHGAP1, ARHGAP17, ARHGDIA, ARL6IP5, ARL8B, ARMC5, ARPC1A, ARPC1B, ARPC2, ARPC3, ARPC4, ATIC, ATL3, ATP1B3, ATP5F1B, ATP6V1A, ATP6V1B2, ATP6V1E1, ATP6V1H, ATRN, AXL, AZGP1, B4GALT1, BAG2, BASP1, BCAT1, BGN, BLMH, BLVRA, BMP1, BMPER, BRPF1, BSG, BST1, C1R, C1S, C3, C4A, CA12, CAD, CALML3, CALML5, CALR, CALU, CAMK2D, CAND1, CAP1, CAP2, CAPN1, CAPN2, CAPNS1, CAPRIN1, CAPZA1, CAPZA2, CAPZB, CARS1, CASK, CASP14, CAV1, CAVIN1, CCBE1, CCDC166, CCDC80, CCN2, CCN4, CCT2, CCT3, CCT4, CCT5, CCT6A, CCT7, CCT8, CD109, CD248, CD44, CD59, CD63, CD70, CD81, CD82, CD9, CDC42, CDH11, CDH13, CEMIP, CENPF, CEP85, CFH, CFL1, CFTR, CHD8, CHPF2, CHST12, CHST14, CHSY3, CKAP4, CKB, CLEC11A, CLIC1, CLIC4, CLIP1, CLSTN1, CLTA, CLTC, CLU, CNDP2, CNN3, COASY, COL11A1, COL12A1, COL14A1, COL15A1, COL16A1, COL17A1, COL18A1, COL1A1, COL1A2, COL3A1, COL4A1, COL4A2, COL4A3, COL5A1, COL5A2, COL5A3, COL6A1, COL6A2, COL6A3, COL7A1, COL8A1, COL8A2, COLGALT1, COMMD9, COMP, COPA, COPB1, COPB2, COPE, COPG1, COPS2, COPS3, COPS4, COPS5, COPS6, COPS7A, COPS7B, COPZ1, CORO1B, CORO1C, COTL1, CPA4, CPE, CPNE1, CPNE3, CRIM1, CRLF1, CRTAP, CRY1, CRYAB, CSE1L, CSF1, CSPG4, CSTF2, CTHRC1, CTNNA1, CTSA, CTSB, CTSD, CTSF, CUL4B, CYFIP1, DAAM2, DARS1, DCD, DCN, DCTN1, DDB1, DDX1, DDX39A, DDX3X, DDX6, DIAPH1, DKK3, DMBT1, DNAJB11, DNAJB4, DNM1L, DNM2, DNPEP, DNTTIP2, DPP3, DPYSL2, DPYSL3, DSG1, DSP, DST, DSTN, DYNC1H1, DYNC1I2, DYNC1LI1, DYNC1LI2, ECM1, ECM2, ECPAS, EDIL3, EEA1, EEF1A1, EEF1B2, EEF1G, EEF2, EFEMP1, EFEMP2, EHD1, EHD2, EHD4, EIF2S3, EIF3A, EIF3B, EIF3E, EIF3F, EIF3G, EIF3I, EIF3L, EIF4A1, EIF4A3, EIF5A, EIF6, EMILIN1, ENG, ENO1, ENPP2, EPB41L2, EPHA2, EPRS1, ERP44, ESD, ETF1, EXT1, EXT2, EZR, FAM114A1, FAM20A, FAM43A, FAP, FARP1, FARSA, FASN, FAT1, FAT4, FBLN1, FBLN5, FBLN7, FBN1, FBN2, FCHSD2, FDPS, FERMT2, FHL1, FHL2, FKBP10, FKBP4, FKBP9, FLNA, FLNB, FLNC, FLOT1, FLOT2, FMOD, FN1, FN3KRP, FNDC1, FNTA, FRMPD1, FSCN1, FST, FSTL1, FTH1, FTL, G6PD, GAA, GALNT5, GANAB, GAPDH, GAREM2, GAS6, GASK1B, GBA1, GCC1, GDI1, GDI2, GET3, GFPT1, GFUS, GLA, GLUL, GNA14, GNAI2, GNAS, GNB1, GNPDA1, GNPTG, GOLGA1, GOLM1, GOPC, GPC1, GPC4, GPC6, GPI, GPNMB, GPS1, GRN, GSN, GSR, GSTO1, GSTP1, H2AC20, H2BC21, H3-3A, HACD3, HAPLN1, HAPLN3, HARS1, HDLBP, HEG1, HEXA, HEXB, HGF, HIP1, HK1, HLA-A, HLA-C, HMCN1, HNRNPA3, HNRNPD, HNRNPF, HNRNPH2, HNRNPK, HSP90AA1, HSP90AB1, HSP90B1, HSPA13, HSPA1B, HSPA4, HSPA5, HSPA8, HSPB1, HSPD1, HSPG2, HSPH1, HTRA1, HUWE1, HYOU1, IARS1, IDH1, IDUA, IGF2R, IGFBP2, IGFBP3, IGFBP4, IGFBP7, IGSF8, IL6ST, ILF2, ILF3, INHBA, IPO5, IPO9, IQGAP1, ISLR, ITGA11, ITGA3, ITGA5, ITGAV, ITGB1, ITGB5, ITK, ITM2B, JAM3, JUP, KARS1, KCTD12, KIAA1549, KIF13B, KIF5B, KLC1, KPNA3, KPNA4, KPNB1, KPRP, KRAS, KRT1, KRT2, KRT6B, KTN1, LAMA1, LAMA2, LAMA3, LAMA4, LAMA5, LAMB1, LAMB2, LAMC1, LAMP1, LAMP2, LAP3, LARS1, LATS2, LCN2, LDHA, LDHB, LDLR, LGALS1, LGALS3BP, LIPA, LMNA, LMNB1, LMNB2, LNPEP, LOX, LOXL1, LOXL2, LRBA, LRP1, LRP1B, LRRC15, LRRC17, LRRFIP1, LTBP1, LTBP2, LTBP3, LTF, LUM, MACF1, MAMDC2, MAN1A1, MAN1B1, MAN2B1, MANBA, MAP1B, MAP2K1, MAP4, MAPK1, MAPRE2, MARCKS, MCFD2, MDH1, ME1, MEAK7, MED12L, MEGF6, MEGF8, MEGF9, MET, MFAP2, MFAP4, MFAP5, MFGE8, MGAT4B, MGAT5, MMP11, MMP14, MMP2, MOB4, MRC2, MSN, MTAP, MTCL1, MVP, MXRA5, MYADM, MYH10, MYH9, MYL1, MYL12B, MYL6, MYO1C, MYOF, NAB2, NAGK, NARS1, NCSTN, NDNF, NELL1, NEO1, NEU1, NFKBIE, NIBAN2, NID1, NID2, NME1, NMT2, NNMT, NOMO2, NOTCH3, NPC1, NPEPPS, NPM1, NPR3, NQO1, NRBP1, NRL, NRP1, NRP2, NT5E, NUCB1, NUCB2, NUMA1, OBSCN, OLA1, OLFML2B, OLFML3, OS9, OSBPL1A, OTUB1, P3H1, P4HA1, P4HA2, P4HB, PA2G4, PABPC1, PAICS, PAM, PAMR1, PAPPA, PARP4, PARVA, PCDH18, PCDHA9, PCDHB14, PCDHGA10, PCDHGA11, PCDHGA6, PCDHGC5, PCOLCE, PDCD6IP, PDGFRB, PDIA3, PDIA6, PDLIM5, PDXK, PEA15, PFKL, PFKP, PFN1, PGAM1, PGD, PGK1, PGM1, PGM3, PICALM, PIP, PKD1, PKLR, PKM, PKP1, PLAT, PLAU, PLCB3, PLCD1, PLEC, PLIN3, PLOD1, PLOD2, PLOD3, PLPP3, PLS3, PLSCR3, PLTP, PLXDC2, PLXNB1, PODN, POLR3B, POSTN, PPFIBP1, PPIA, PPIB, PPIC, PPP1CA, PPP2CB, PPP2R1A, PPP2R2D, PRCP, PRDX1, PRDX2, PRDX4, PRDX6, PRELP, PRG4, PRKAG1, PRKAR2A, PRKCSH, PRKDC, PRKG2, PRMT1, PROS1, PRPS2, PRSS23, PSAP, PSMA1, PSMA2, PSMA3, PSMA4, PSMA5, PSMA6, PSMA7, PSMB1, PSMB10, PSMB2, PSMB3, PSMB4, PSMB5, PSMB6, PSMB7, PSMB8, PSMB9, PSMC1, PSMC2, PSMC3, PSMC4, PSMC5, PSMC6, PSMD1, PSMD11, PSMD12, PSMD13, PSMD14, PSMD2, PSMD3, PSMD6, PSMD7, PSME1, PTGIS, PTK7, PTPRG, PTPRK, PTPRS, PTX3, PXDN, PYGB, PYGL, QSOX1, RAB10, RAB14, RAB1B, RAB23, RAB2A, RAB7A, RABEP1, RACK1, RALA, RALGAPB, RAN, RANBP1, RANBP9, RAP1B, RAP1GDS1, RAPH1, RARS1, RBBP4, RCN1, RCN3, RHOC, RNPEP, RO60, ROCK2, RPL10A, RPL11, RPL12, RPL17, RPL18, RPL23, RPL26, RPL27, RPL35A, RPL5, RPL6, RPLP0, RPLP2, RPS15A, RPS16, RPS18, RPS2, RPS20, RPS3, RPS3A, RPS4X, RPS5, RPS7, RPS9, RPSA, RRAS, RRBP1, RTN4, RUVBL1, RUVBL2, S100A10, S100A11, S100A6, S100A7, S100A8, S100A9, SACK1A, SALL3, SCARB2, SCRN1, SCUBE3, SDC4, SDCBP, SEC23A, SEC24A, SEC24C, SEC24D, SEC31A, SEMA3C, SEMA4C, SEMA5A, SEMA7A, SEPTIN11, SEPTIN7, SEPTIN9, SERPINA3, SERPINB3, SERPINB4, SERPINB6, SERPINE1, SERPINE2, SERPINF1, SERPING1, SERPINH1, SFN, SFPQ, SHC1, SLC16A3, SLC1A5, SLC2A1, SLC39A14, SLC3A2, SLC44A1, SLC44A2, SLIT2, SLIT3, SLK, SMOC1, SMS, SND1, SNED1, SOD3, SON, SORT1, SPAG9, SPARC, SPIN4, SPOCK1, SPTAN1, SPTBN1, SRGN, SRM, SRPX, SRPX2, SSC5D, STAM, STAT1, STC2, STOM, STRAP, STX12, SULF1, SURF4, SVEP1, SYNCRIP, TAGLN, TAGLN2, TALDO1, TARS1, TCP1, TFG, TGFB1, TGFB1I1, TGFBI, TGM2, TGM3, THBS1, THBS2, THBS3, THY1, TIAM1, TIMP1, TIMP2, TIMP3, TKT, TLN1, TLN2, TNC, TNFAIP6, TNFRSF11B, TNPO1, TNXB, TOR1B, TP53BP1, TPM1, TPM4, TPP1, TPP2, TPR, TPT1, TRIM28, TRIP11, TSNAX, TSPAN14, TSPAN3, TSPAN4, TSPAN5, TTYH3, TUBA1A, TUBA4A, TUBB, TUBB2A, TUBB3, TUBB4A, TUBB4B, TWF1, TWSG1, TXN, TXNDC5, TXNL1, TYMP, UAP1, UBA1, UBA52, UBE2O, UGDH, UGGT1, UGP2, USO1, USP14, USP5, UTRN, VAT1, VBP1, VCAM1, VCAN, VCL, VCP, VEGFC, VIM, VPS33A, VPS35, VTI1B, WARS1, WASF2, WDR1, XPNPEP1, XPO1, XPOT, XRCC5, XRCC6, XYLT1, XYLT2, YBX3, YKT6, YWHAB, YWHAE, YWHAG, YWHAH, YWHAQ, YWHAZ, ZDBF2, ZNF607

Column: 13287_2024_3639_MOESM1_ESM.xlsx-Unique_Osteo-EVs-T_Gene_name
Genes (135): ACTBL2, ADSL, ADSS2, ANKH, APLP2, ARK2C, ARPC5, ASH1L, ASL, ASPN, C1QTNF5, CACNA2D1, CAST, CBR1, CCAR2, CCDC180, CDC16, CDC37, CDH2, CHPF, CHST3, CHST7, CNTNAP5, COG4, CPQ, DAG1, DCTN2, EIF2B1, EIF3M, EMC7, ENAH, ENPP1, EPHX1, EPS15L1, ERAP1, ERAP2, ERO1A, ESM1, F10, FH, FKBP5, FLII, FSTL3, GCN1, GGT5, GHITM, GIT1, GNS, GOLT1B, GPHN, GUSB, H4C1, H6PD, IDE, IFI16, IGFBP6, IPO7, ITGBL1, JAG1, JCHAIN, KIFBP, LAMC2, LEPR, LRPAP1, MAN2A1, MAP1A, MINPP1, MPRIP, MXRA8, MYH7, NAGLU, NAMPT, NASP, NBL1, NOTCH2, NUDCD1, NUTF2, OGA, OLFML2A, OMD, OPTN, P3H3, PABPC4, PAFAH1B1, PCBP1, PCDHB7, PCDHGC3, PDGFC, PDGFRA, PFDN4, PFDN5, PHGDH, PLA2G15, PLA2R1, PLBD2, PLXNB2, POFUT2, PSG5, PSME3, QSOX2, RABEP2, RARRES1, RBL2, RDX, RMDN3, RNH1, RPGRIP1L, RPS11, RPS13, RPS17, RPS27L, SCFD1, SDC1, SDC2, SDF4, SERPINI1, SLC25A51, SRP14, SSC4D, STAB2, SUSD5, TEF, TERT, TGFBR3, TPI1, TPM3, TRIM61, TRNT1, TSN, VAC14, VASN, VASP, WDR26, WNT5A, WNT5B

Column: 13287_2024_3639_MOESM1_ESM.xlsx-Osteo-EVs_Donors-Gene_name
Genes (975): A2M, AARS1, ABCA10, ABI3BP, ACAN, ACLY, ACOT7, ACP2, ACTBL2, ACTC1, ACTG1, ACTN1, ACTN4, ACTR1A, ACTR2, ACTR3, ADAM10, ADAM15, ADAMTS1, ADAMTS12, ADAMTS7, ADAMTSL1, ADD1, ADGRL2, ADGRV1, ADH5, ADSL, ADSS2, AEBP1, AGRN, AHCY, AHNAK, AK1, AKAP12, ALCAM, ALDOA, ALDOC, ALPL, AMPD2, ANGPT1, ANGPTL2, ANGPTL4, ANKH, ANPEP, ANXA1, ANXA2, ANXA5, ANXA6, AP1B1, AP1G1, AP1M1, AP2A1, AP2A2, AP2B1, AP2M1, APEH, APEX1, APLP1, APLP2, APMAP, APOB, APOD, APOE, APOM, APP, APPL1, APPL2, ARCN1, ARHGAP1, ARHGDIA, ARK2C, ARL6IP5, ARL8B, ARMC5, ARPC1A, ARPC1B, ARPC2, ARPC3, ARPC4, ARPC5, ASH1L, ASL, ASPN, ATL3, ATP5F1B, ATP6V1A, ATP6V1B2, ATRN, AXL, B4GALT1, BAG2, BASP1, BGN, BLMH, BMP1, BMPER, BST1, C1QTNF5, C1R, C1S, C3, C4A, CA12, CACNA2D1, CAD, CALM3, CALML5, CALR, CALU, CAMK2D, CAND1, CAP1, CAP2, CAPN1, CAPN2, CAPNS1, CAPZA1, CAPZA2, CAPZB, CARS1, CASK, CASP14, CAST, CAVIN1, CBR1, CCAR2, CCBE1, CCDC166, CCDC171, CCDC180, CCDC80, CCN2, CCN4, CCT2, CCT3, CCT4, CCT5, CCT6A, CCT7, CCT8, CD109, CD248, CD44, CD59, CD63, CD81, CD82, CD9, CDC16, CDC37, CDC42, CDH11, CDH13, CDH2, CEMIP, CENPF, CEP85, CFH, CFL1, CFTR, CHD8, CHPF, CHPF2, CHST12, CHST14, CHST3, CHST7, CHSY3, CKAP4, CLEC11A, CLIC1, CLIC4, CLIP1, CLSTN1, CLTA, CLTC, CLU, CNDP2, CNN3, CNTNAP5, COASY, COG4, COL11A1, COL12A1, COL14A1, COL15A1, COL16A1, COL17A1, COL18A1, COL1A1, COL1A2, COL3A1, COL4A1, COL4A2, COL4A3, COL5A1, COL5A2, COL5A3, COL6A1, COL6A2, COL6A3, COL7A1, COL8A1, COL8A2, COLEC12, COLGALT1, COMMD9, COMP, COPA, COPB1, COPB2, COPG1, COPS2, COPS4, COPS5, COPS7A, COPS7B, COPZ1, CORO1C, COTL1, CPA4, CPE, CPQ, CRIM1, CRLF1, CRTAP, CRY1, CSE1L, CSF1, CSPG4, CSTF2, CTHRC1, CTNNA1, CTNNA2, CTSA, CTSB, CTSD, CTSF, CUL4B, CYFIP1, DAAM2, DAG1, DARS1, DCN, DCTN1, DCTN2, DDB1, DDX1, DDX39A, DDX3X, DDX6, DIAPH1, DKK3, DMBT1, DNAJB11, DNAJB4, DNM1L, DNM2, DNPEP, DNTTIP2, DPP3, DPYSL2, DPYSL3, DSG1, DSP, DST, DSTN, DYNC1H1, DYNC1LI1, DYNC1LI2, ECM1, ECM2, EDIL3, EEA1, EEF1A1, EEF1B2, EEF1D, EEF1G, EEF2, EFEMP1, EFEMP2, EHD1, EHD2, EIF2B1, EIF2S3, EIF3A, EIF3B, EIF3F, EIF3G, EIF3L, EIF3M, EIF4A1, EIF5A, EMC7, EMILIN1, ENAH, ENG, ENO1, ENPP1, ENPP2, EPB41L2, EPHA2, EPHX1, EPRS1, EPS15L1, EPYC, ERAP1, ERAP2, ERO1A, ERP44, ESM1, EXT1, EXTL2, EZR, F10, FAM20A, FAP, FARP1, FASN, FAT1, FAT4, FBLN1, FBLN5, FBLN7, FBN1, FBN2, FCHSD2, FDPS, FERMT2, FGFRL1, FH, FHL1, FKBP10, FKBP4, FKBP5, FKBP9, FLII, FLNA, FLNB, FLNC, FLOT1, FMOD, FN1, FN3KRP, FNDC1, FNTA, FRMPD1, FSCN1, FST, FSTL1, FSTL3, FTH1, GAA, GALNT2, GALNT5, GANAB, GAPDH, GAREM2, GAS6, GASK1B, GBA1, GCC1, GCN1, GDI2, GFPT1, GGH, GGT5, GHITM, GIT1, GJA1, GLA, GNA14, GNAI2, GNB1, GNPTG, GNS, GOLM1, GOLT1B, GOPC, GPC1, GPC4, GPC6, GPHN, GPI, GPNMB, GPS1, GREM1, GRN, GSN, GSR, GSTO1, GSTP1, GUSB, H2AC20, H2BC21, H3-3A, H4C1, H6PD, HACD3, HAPLN1, HAPLN3, HARS1, HEG1, HEXA, HEXB, HGF, HIP1, HK1, HLA-A, HLA-C, HMCN1, HNRNPD, HNRNPF, HNRNPK, HSP90AA1, HSP90AB1, HSP90B1, HSPA13, HSPA1B, HSPA4, HSPA5, HSPA8, HSPB1, HSPD1, HSPG2, HSPH1, HTRA1, HUWE1, HYOU1, IARS1, IDE, IDS, IDUA, IFI16, IGF2R, IGFBP2, IGFBP3, IGFBP4, IGFBP6, IGFBP7, IGSF8, IL6ST, ILF2, ILF3, INHBA, IPO5, IPO7, IPO9, IQGAP1, ISLR, ITGA11, ITGA3, ITGA5, ITGAV, ITGB1, ITGB5, ITGBL1, ITK, ITM2B, JAG1, JAM3, JCHAIN, KARS1, KCTD12, KHDC1, KIAA1549, KIF13B, KIF5B, KIFBP, KLC1, KPNA3, KPNA4, KPNB1, KPRP, KRAS, KRT1, KRT2, KTN1, LAMA1, LAMA2, LAMA3, LAMA4, LAMA5, LAMB1, LAMB2, LAMC1, LAMC2, LAMP1, LAMP2, LAP3, LARS1, LATS2, LDHA, LDHB, LDLR, LEPR, LGALS1, LGALS3BP, LIPA, LMNA, LMNB1, LMNB2, LNPEP, LOXL1, LOXL2, LRP1, LRPAP1, LRRC15, LRRC17, LRRFIP1, LSAMP, LTA4H, LTBP1, LTBP2, LTBP3, LUM, MACF1, MAMDC2, MAN1A1, MAN1B1, MAN1C1, MAN2A1, MAN2B1, MANBA, MAP1A, MAP1B, MAP2K1, MAP4, MAPK1, MAPRE2, MARCKS, MCFD2, MDH1, MDK, MED12L, MEGF6, MEGF8, MET, MFAP2, MFAP4, MFAP5, MFGE8, MGAT4B, MGAT5, MIA3, MINPP1, MMP11, MMP13, MMP14, MMP2, MMRN1, MPRIP, MRC2, MSN, MTCL1, MVP, MXRA5, MXRA8, MYADM, MYH10, MYH7, MYH9, MYL1, MYL12B, MYL6, MYOF, NAB2, NAGK, NAGLU, NAMPT, NASP, NBL1, NCSTN, NDNF, NELL1, NEO1, NEU1, NFASC, NIBAN2, NID1, NID2, NME1, NMT2, NNMT, NOMO2, NOTCH2, NOTCH3, NPC1, NPEPPS, NPM1, NPR3, NQO1, NRBP1, NRL, NRP1, NRP2, NT5E, NUB1, NUCB1, NUCB2, NUDCD1, NUMA1, NUTF2, OBSCN, OGA, OLA1, OLFML2A, OLFML2B, OLFML3, OMD, OPTN, OS9, OSBPL1A, OTUB1, P3H1, P3H3, P4HA1, P4HA2, P4HB, PABPC1, PABPC4, PAFAH1B1, PAICS, PAM, PAMR1, PAPPA, PARP4, PCBP1, PCDH18, PCDHA9, PCDHB14, PCDHB7, PCDHGA11, PCDHGA6, PCDHGC3, PCDHGC5, PCOLCE, PDCD6IP, PDGFC, PDGFRA, PDGFRB, PDGFRL, PDIA3, PDIA6, PDLIM5, PFDN4, PFDN5, PFKL, PFKP, PFN1, PGAM1, PGD, PGK1, PGM1, PGM3, PHGDH, PKD1, PKM, PLA2G15, PLA2R1, PLAT, PLAU, PLBD2, PLCB3, PLEC, PLIN3, PLOD1, PLOD2, PLOD3, PLS3, PLSCR3, PLTP, PLXDC2, PLXNB1, PLXNB2, PODN, POFUT2, POLR3B, POSTN, PPFIBP1, PPIA, PPIB, PPIC, PPP1CA, PPP2CB, PPP2R1A, PPP2R2D, PRCP, PRDX1, PRDX2, PRDX4, PRDX6, PRELP, PRG4, PRKCSH, PRKDC, PRMT1, PROS1, PRSS23, PSAP, PSG5, PSMA1, PSMA2, PSMA3, PSMA4, PSMA5, PSMA6, PSMA7, PSMB1, PSMB10, PSMB2, PSMB3, PSMB4, PSMB5, PSMB6, PSMB7, PSMB8, PSMB9, PSMC1, PSMC2, PSMC3, PSMC5, PSMD1, PSMD11, PSMD12, PSMD13, PSMD14, PSMD2, PSMD3, PSMD6, PSMD7, PSME1, PSME3, PTGFRN, PTGIS, PTK7, PTPRG, PTPRK, PTPRS, PTX3, PXDN, PYGB, PYGL, QSOX1, QSOX2, RAB10, RAB14, RAB1B, RAB7A, RABEP1, RABEP2, RACK1, RALGAPB, RAN, RANBP1, RAP1B, RARRES1, RBBP4, RBL2, RBM5, RCN1, RCN3, RDX, RHOC, RMDN3, RNH1, ROCK2, RPGRIP1L, RPL10A, RPL11, RPL12, RPL17, RPL18, RPL23, RPL26, RPL27, RPL35A, RPL5, RPLP0, RPLP2, RPS11, RPS13, RPS15A, RPS16, RPS17, RPS18, RPS2, RPS20, RPS27L, RPS3, RPS3A, RPS4X, RPS5, RPS9, RPSA, RRAS, RRBP1, RTN4, RUVBL1, RUVBL2, S100A11, S100A6, SACK1A, SCARB2, SCFD1, SCUBE3, SDC1, SDC2, SDC4, SDCBP, SDF4, SEC23A, SEC24D, SEC31A, SEMA4C, SEMA5A, SEMA7A, SEPTIN11, SEPTIN7, SEPTIN9, SERPINA3, SERPINB6, SERPINE1, SERPINE2, SERPINF1, SERPING1, SERPINH1, SERPINI1, SEZ6L2, SF3A3, SFPQ, SHC1, SLC16A3, SLC1A5, SLC25A51, SLC2A1, SLC38A10, SLC39A14, SLC3A2, SLC44A1, SLIT2, SLIT3, SLK, SMOC1, SMS, SND1, SNED1, SOD3, SON, SPAG9, SPARC, SPOCK1, SPTAN1, SPTBN1, SRGN, SRP14, SRPX, SRPX2, SSC4D, SSC5D, ST8SIA4, STAB2, STAT1, STC2, STOM, SULF1, SULF2, SUSD5, SVEP1, SYNCRIP, TAGLN, TAGLN2, TARS1, TCP1, TEF, TERT, TFG, TFPI, TGFB1, TGFB1I1, TGFBI, TGFBR3, TGM2, THBS1, THBS2, THBS3, THY1, TIAM1, TIMP1, TIMP2, TIMP3, TKT, TLN1, TNC, TNFAIP6, TNFRSF11B, TNXB, TOR1B, TP53BP1, TPI1, TPM1, TPM3, TPM4, TPP1, TPP2, TPR, TRIM28, TRIM61, TRIP11, TRNT1, TSN, TSNAX, TSPAN14, TSPAN3, TSPAN4, TSPAN5, TTYH3, TUBA1A, TUBA4A, TUBB, TUBB2A, TUBB3, TUBB4A, TUBB4B, TWF1, TWSG1, TXNDC5, TXNL1, UAP1, UBA1, UBA52, UBE2O, UGDH, UGGT1, UGP2, USO1, USP14, USP5, UTRN, VAC14, VASN, VASP, VAT1, VBP1, VCAM1, VCAN, VCL, VCP, VEGFC, VIM, VPS33A, VTI1B, VWA5B2, WARS1, WASF2, WDR1, WDR26, WNT5A, WNT5B, XPNPEP1, XPO1, XPOT, XRCC5, XRCC6, XYLT1, XYLT2, YKT6, YWHAB, YWHAE, YWHAG, YWHAH, YWHAQ, YWHAZ, ZDBF2, ZNF607

Column: 13287_2024_3639_MOESM1_ESM.xlsx-Osteo-EVs_Donors-Gene_name_1
Genes (1160): A2M, AARS1, ABCA10, ABI3BP, ACAN, ACBD3, ACLY, ACOT7, ACP2, ACTBL2, ACTC1, ACTG1, ACTN1, ACTN4, ACTR1A, ACTR2, ACTR3, ADAM10, ADAM15, ADAMTS1, ADAMTS12, ADAMTS7, ADAMTSL1, ADD1, ADD3, ADGRL2, ADGRV1, ADH1B, ADH5, ADK, ADSL, ADSS2, AEBP1, AGRN, AHCY, AHNAK, AK1, AKAP12, ALCAM, ALDOA, ALDOC, ALPL, AMPD2, ANGPT1, ANGPTL2, ANGPTL4, ANKFY1, ANKH, ANPEP, ANTXR1, ANXA1, ANXA11, ANXA2, ANXA4, ANXA5, ANXA6, AP1B1, AP1G1, AP1M1, AP1S1, AP1S2, AP2A1, AP2A2, AP2B1, AP2M1, APEH, APEX1, APLP1, APLP2, APMAP, APOB, APOD, APOE, APOM, APP, APPL1, APPL2, ARCN1, ARF3, ARHGAP1, ARHGAP17, ARHGAP9, ARHGDIA, ARK2C, ARL6IP5, ARL8B, ARMC5, ARPC1A, ARPC1B, ARPC2, ARPC3, ARPC4, ARPC5, ASH1L, ASL, ASNS, ASPN, ATIC, ATL3, ATP1A1, ATP1B3, ATP5F1B, ATP6V1A, ATP6V1B2, ATP6V1D, ATP6V1E1, ATP6V1H, ATRN, AURKA, AXL, AZGP1, B4GALT1, BAG2, BASP1, BCAT1, BGN, BICD2, BLMH, BLVRA, BMP1, BRPF1, BSG, BST1, C1QTNF5, C1R, C1S, C3, CA12, CACNA2D1, CAD, CALD1, CALM3, CALML3, CALML5, CALR, CALU, CAMK2D, CAND1, CAP1, CAP2, CAPN1, CAPN2, CAPNS1, CAPRIN1, CAPZA1, CAPZA2, CAPZB, CARS1, CASK, CASP14, CAST, CASTOR2, CAV1, CAVIN1, CBR1, CBS, CCAR2, CCBE1, CCDC180, CCDC80, CCDC91, CCN2, CCN4, CCT2, CCT3, CCT4, CCT5, CCT6A, CCT7, CCT8, CD109, CD248, CD44, CD59, CD63, CD70, CD81, CD82, CD9, CDC16, CDC37, CDC42, CDH11, CDH2, CDK5RAP3, CEMIP, CENPF, CFH, CFL1, CFTR, CHD8, CHIC2, CHPF, CHPF2, CHST12, CHST14, CHST3, CHST7, CHSY3, CKAP4, CKB, CLEC11A, CLIC1, CLIC4, CLIP1, CLMP, CLSTN1, CLTA, CLTC, CLU, CMPK1, CNDP2, CNN3, CNP, CNTNAP5, COASY, COG4, COL11A1, COL12A1, COL14A1, COL15A1, COL16A1, COL17A1, COL18A1, COL1A1, COL1A2, COL3A1, COL4A1, COL4A2, COL4A3, COL5A1, COL5A2, COL5A3, COL6A1, COL6A2, COL6A3, COL7A1, COL8A1, COLGALT1, COMMD9, COMP, COPA, COPB1, COPB2, COPE, COPG1, COPS2, COPS3, COPS4, COPS5, COPS6, COPS7A, COPS7B, COPZ1, CORO1B, CORO1C, COTL1, CPA4, CPNE1, CPNE3, CPQ, CPSF7, CRLF1, CRTAP, CRY1, CRYAB, CSE1L, CSF1, CSPG4, CSRP1, CSTF2, CTHRC1, CTNNA1, CTNNB1, CTNND1, CTSA, CTSB, CTSD, CTSF, CUL4B, CYFIP1, DAAM2, DAG1, DARS1, DCD, DCN, DCTN1, DCTN2, DDB1, DDX1, DDX17, DDX39A, DDX3X, DDX6, DHX15, DHX9, DIAPH1, DKK3, DNAJA1, DNAJA2, DNAJB11, DNAJB4, DNM1L, DNM2, DNPEP, DNTTIP2, DPP3, DPYSL2, DPYSL3, DSC1, DSG1, DSP, DST, DSTN, DYNC1H1, DYNC1I2, DYNC1LI1, DYNC1LI2, ECE1, ECM1, ECM2, ECPAS, EDIL3, EEA1, EEF1A1, EEF1B2, EEF1G, EEF2, EFEMP1, EFEMP2, EHD1, EHD2, EHD4, EIF2B1, EIF2S3, EIF3A, EIF3B, EIF3D, EIF3E, EIF3F, EIF3I, EIF3K, EIF3L, EIF3M, EIF4A1, EIF4A3, EIF5A, EIF6, ELOB, EMC7, EMILIN1, EML4, ENAH, ENG, ENO1, ENPP1, ENPP2, EPB41L2, EPHX1, EPRS1, EPS15L1, ERAP1, ERAP2, ERO1A, ERP44, ESD, ESM1, ETF1, EXT1, EXT2, EZR, F10, FABP5, FAM114A1, FAM20A, FAM234A, FAM43A, FAP, FARP1, FARSA, FASN, FAT1, FAT4, FBLN1, FBLN2, FBLN5, FBLN7, FBN1, FBN2, FCHSD2, FDPS, FERMT2, FH, FHL1, FHL2, FKBP10, FKBP4, FKBP5, FKBP9, FLII, FLNA, FLNB, FLNC, FLOT1, FLOT2, FMOD, FN1, FNDC1, FNTA, FRMPD1, FSCN1, FST, FSTL1, FSTL3, FTH1, FTL, G3BP1, G6PD, GAA, GALNT5, GANAB, GAPDH, GART, GAS6, GASK1B, GBA1, GBE1, GCN1, GDI1, GDI2, GET3, GFPT1, GFUS, GGT5, GHITM, GIT1, GLUL, GMPS, GNA14, GNAI2, GNAQ, GNAS, GNB1, GNB2, GNPDA1, GNPTG, GNS, GOLGA1, GOLGB1, GOLM1, GOLT1B, GOPC, GPC1, GPC4, GPC6, GPHN, GPI, GPS1, GRN, GSDMA, GSN, GSPT1, GSR, GSTO1, GSTP1, GUSB, GYG1, H2AC20, H2BC21, H3-3A, H4C1, H6PD, HAPLN1, HAPLN3, HARS1, HDLBP, HEG1, HEXA, HEXB, HGF, HIP1, HK1, HLA-A, HLA-C, HMCN1, HNRNPA1L2, HNRNPA2B1, HNRNPA3, HNRNPD, HNRNPF, HNRNPH2, HNRNPK, HSP90AA1, HSP90AB1, HSP90B1, HSPA13, HSPA1B, HSPA4, HSPA5, HSPA8, HSPB1, HSPD1, HSPG2, HSPH1, HTRA1, HUWE1, HYOU1, IARS1, IDE, IDH1, IDUA, IFI16, IGF2R, IGFBP3, IGFBP6, IGFBP7, IGLL5, IGSF8, IKBKG, ILF2, ILF3, IMPA1, INHBA, IPO5, IPO7, IPO9, IQGAP1, ISLR, ITGA11, ITGA3, ITGA5, ITGAV, ITGB1, ITGB5, ITGBL1, ITK, IVL, JAG1, JAM3, JCHAIN, JUP, KARS1, KCTD12, KIAA1755, KIF13B, KIF5B, KIFBP, KLC1, KPNA3, KPNA4, KPNB1, KPRP, KRAS, KRT1, KRT18, KRT2, KRT6B, KTN1, LAMA1, LAMA2, LAMA3, LAMA4, LAMA5, LAMB1, LAMB2, LAMC1, LAMC2, LAMP1, LAMP2, LAP3, LARS1, LCN2, LDHA, LDHB, LDLR, LEPR, LGALS1, LGALS3BP, LGALS7, LMNA, LMNB1, LMNB2, LNPEP, LOX, LOXL1, LOXL2, LRBA, LRP1, LRP1B, LRPAP1, LRRC15, LRRFIP1, LTBP1, LTBP2, LTBP3, LTF, LUM, LURAP1, MACF1, MAMDC2, MAN1A1, MAN1B1, MAN2A1, MAN2B1, MANBA, MAP1A, MAP1B, MAP2K1, MAP4, MAPK1, MAPRE2, MARCKS, MAT2A, MDH1, ME1, MEAK7, MED12L, MEGF8, MEGF9, MET, MFAP2, MFAP4, MFAP5, MFGE8, MGAT5, MINPP1, MMP11, MMP14, MMP2, MOB4, MPRIP, MPST, MRC2, MSN, MTAP, MTCL1, MTHFD1, MVP, MXRA5, MXRA8, MYADM, MYH10, MYH7, MYH9, MYL1, MYL12B, MYL6, MYO1B, MYO1C, MYOF, NAA25, NAB2, NAE1, NAGK, NAGLU, NAMPT, NANS, NARS1, NASP, NBL1, NCSTN, NDNF, NDRG1, NELL1, NEO1, NES, NEU1, NFKBIE, NIBAN1, NIBAN2, NID1, NID2, NME1, NMT2, NNMT, NOMO2, NONO, NOTCH2, NOTCH3, NPC1, NPEPL1, NPEPPS, NPM1, NPR3, NPTN, NQO1, NRBP1, NRL, NRP1, NRP2, NSF, NT5E, NUCB1, NUCB2, NUDCD1, NUMA1, NUTF2, OBSCN, OGA, OLA1, OLFML2A, OLFML2B, OLFML3, OMD, OPTN, OR1M1, OR4C12, ORM1, OS9, OSBPL1A, OTUB1, P3H1, P3H3, P4HA1, P4HA2, P4HB, PA2G4, PABPC1, PABPC4, PAFAH1B1, PAFAH1B2, PAICS, PALLD, PAMR1, PAPPA, PAPSS2, PARP4, PARVA, PCBP1, PCBP2, PCDH18, PCDHA9, PCDHB14, PCDHB7, PCDHGA10, PCDHGC3, PCNA, PCOLCE, PDCD6, PDCD6IP, PDGFC, PDGFRA, PDGFRB, PDIA3, PDIA6, PDLIM5, PDXK, PEA15, PEPD, PFDN4, PFDN5, PFKL, PFKP, PFN1, PGAM1, PGD, PGK1, PGM1, PGM3, PHGDH, PHYHIPL, PICALM, PIP, PITPNB, PKD1, PKLR, PKM, PKP1, PLA2G15, PLA2R1, PLAT, PLAU, PLBD2, PLCB3, PLCD1, PLD3, PLEC, PLEKHO2, PLIN3, PLOD1, PLOD2, PLOD3, PLPP3, PLS3, PLSCR3, PLTP, PLXDC2, PLXNB1, PLXNB2, PODN, POF1B, POFUT2, POLR3B, POSTN, PPA1, PPFIBP1, PPIA, PPIB, PPIC, PPP1CA, PPP2CB, PPP2R1A, PPP2R2D, PPP2R5D, PPP3CB, PRCP, PRDX1, PRDX2, PRDX4, PRDX6, PRELP, PREP, PRKAG1, PRKAR1A, PRKAR2A, PRKCSH, PRKDC, PRKG2, PRMT1, PROS1, PRPF19, PRPS2, PRSS23, PSAP, PSG5, PSMA1, PSMA2, PSMA3, PSMA4, PSMA5, PSMA6, PSMA7, PSMB1, PSMB10, PSMB2, PSMB3, PSMB4, PSMB5, PSMB6, PSMB7, PSMB8, PSMB9, PSMC1, PSMC2, PSMC3, PSMC4, PSMC5, PSMC6, PSMD1, PSMD11, PSMD12, PSMD13, PSMD14, PSMD2, PSMD3, PSMD6, PSMD7, PSME1, PSME3, PTGIS, PTK7, PTPRG, PTPRK, PTX3, PXDN, PYGB, PYGL, QSOX1, QSOX2, RAB10, RAB14, RAB1B, RAB23, RAB2A, RAB7A, RAB8A, RABAC1, RABEP1, RABEP2, RABGGTA, RAC3, RACK1, RALA, RALGAPB, RAN, RANBP1, RANBP9, RAP1B, RAP1GDS1, RAPH1, RARRES1, RARS1, RBBP4, RBBP7, RBL2, RCC1, RCN1, RCN3, RDX, RECQL, RHOC, RMDN3, RNH1, RNPEP, RO60, ROCK2, RPGRIP1L, RPL10A, RPL11, RPL12, RPL13, RPL17, RPL18, RPL23, RPL26, RPL27, RPL35A, RPL38, RPL5, RPL6, RPL9, RPLP0, RPLP2, RPS11, RPS13, RPS15A, RPS16, RPS17, RPS18, RPS2, RPS20, RPS27L, RPS3, RPS3A, RPS4X, RPS5, RPS6, RPS7, RPS9, RPSA, RRAS, RRBP1, RTCB, RTN4, RUVBL1, RUVBL2, S100A10, S100A11, S100A16, S100A6, S100A7, S100A8, S100A9, SACK1A, SAGE1, SALL3, SCARB2, SCFD1, SCRN1, SCUBE3, SDC1, SDC2, SDC4, SDCBP, SDF4, SEC13, SEC23A, SEC24A, SEC24C, SEC24D, SEC31A, SEMA3C, SEMA4C, SEMA5A, SEMA7A, SEPTIN11, SEPTIN7, SEPTIN9, SERPINA3, SERPINB3, SERPINB4, SERPINB6, SERPINE1, SERPINE2, SERPINF1, SERPING1, SERPINH1, SERPINI1, SFN, SFPQ, SLC16A3, SLC1A4, SLC1A5, SLC25A51, SLC2A1, SLC3A2, SLC44A1, SLC44A2, SLIT3, SLK, SMOC1, SMS, SND1, SNED1, SNX6, SON, SORD, SORT1, SPAG9, SPARC, SPIN4, SPOCK1, SPTAN1, SPTBN1, SRGN, SRM, SRP14, SRPX, SRPX2, SSB, SSC4D, SSC5D, STAB2, STAM, STAT1, STC2, STOM, STRAP, STX12, STX8, STXBP3, SUGT1, SULF1, SURF4, SUSD5, SVEP1, SYNCRIP, TAGLN, TAGLN2, TALDO1, TARS1, TBCB, TCP1, TEF, TERT, TFG, TGFB1, TGFB1I1, TGFBI, TGFBR3, TGM2, TGM3, THBS1, THBS2, THBS3, THY1, TIAM1, TIMP1, TIMP2, TIMP3, TK2, TKT, TLN1, TLN2, TMEM119, TNC, TNFAIP6, TNFRSF11B, TNPO1, TNXB, TOR1B, TP53BP1, TPI1, TPM1, TPM3, TPM4, TPP1, TPP2, TPR, TPT1, TRIM28, TRIM61, TRIP11, TRNT1, TSN, TSNAX, TSPAN14, TSPAN3, TSPAN4, TSPAN5, TTYH3, TUBA1A, TUBA4A, TUBB, TUBB2A, TUBB3, TUBB4A, TUBB4B, TUBB6, TWF1, TXN, TXNDC5, TXNL1, TYMP, UAP1, UBA1, UBA52, UBE2O, UBR4, UGDH, UGGT1, UGP2, UPF1, USO1, USP14, USP47, USP5, UTRN, VAC14, VARS1, VASN, VASP, VAT1, VBP1, VCAM1, VCAN, VCL, VCP, VEGFC, VIM, VPS33A, VPS35, VTI1B, WARS1, WASF2, WDR1, WDR12, WDR26, WNT5A, WNT5B, XPNPEP1, XPO1, XPOT, XRCC5, XRCC6, XYLT1, XYLT2, YBX3, YES1, YKT6, YWHAB, YWHAE, YWHAG, YWHAH, YWHAQ, YWHAZ, ZDBF2, ZNF248, ZNF267, ZNF607
